Paper: PMC10630510
Gene lists read by software from the paper's tables and supplementary files (Rummagene). Names were converted to human gene symbols, whatever the organism studied; row order is not kept.

Column: 41598_2023_Article_46589.nxml--Human_gene_symbol
Caption: were compared between humans and the two-spotted spider mite (TSSM), Tetranychus urticae. The corresponding hsa000**1**  Orthologous genes in energy-generating and stress response pathways between human and Tetranychus urticaeGCKGYS1GPIHIF1ɑPFKFB3PFKLALDOBTPI1GAPDHPGK1PGAM1ENO1PKMLDHAPCPDK1PDHA1PDHBDLATDLDCSACO1IDH3AIDH3BIDH3GDLSTOGDHSUCLA2SUCLG1SDHASDHBSDHCSDHDFHMDH1G6PDPGLSPGDRPERPIATKTTALDO1CBSCTHCDO1CSADFMO1GOT1MPSTGCLCGSSTDO2AMFIDKMOKYNUHAAOQPRTNAPRTNMNAT1NADSYN1NAMPTPNPNMRK1
Genes (61): ACO1, ALDOB, CBS, CDO1, CS, CSAD, CTH, DLAT, DLD, DLST, ENO1, FH, FMO1, G6PD, GAPDH, GCK, GCLC, GOT1, GPI, GSS, GYS1, HAAO, IDH3A, IDH3B, IDH3G, KMO, KYNU, LDHA, MDH1, MPST, NADSYN1, NAMPT, NAPRT, NMNAT1, NMRK1, OGDH, PC, PDHA1, PDHB, PDK1, PFKFB3, PFKL, PGAM1, PGD, PGK1, PGLS, PKM, PNP, QPRT, RPE, RPIA, SDHA, SDHB, SDHC, SDHD, SUCLA2, SUCLG1, TALDO1, TDO2, TKT, TPI1
